Gene lists read by software from the paper's tables and supplementary files (Rummagene). Names were converted to human gene symbols, whatever the organism studied; row order is not kept.

Genes (6): CASP1 HDAC6 NLRP3 OPA1 SPP1 TFAM
Column: FSB2-39-e70650-s001.docx-0-mRNA

Paper: PMC12083057
